Paper: PMC7789551
Source: Rummagene, which extracts columns of genes from supplementary tables. Genes are given as human symbols even where the study used another organism, and not in the table's order.

Column: 12969_2020_Article_490.nxml--Gene
Caption: I interferon (IFN) plays an important role in the immune defence against viral infections [**1**]  The main types of type I interferonopathies and their causative genesTREX1, RNASEH2A, RNASEH2B,RNASEH2C, SAMHD1, ADAR1, IFIH1TREX1TREX1, SAMHD1, STINGTREX1, RNASEH2A-C, ACP5, DNASE1, DNASE1L3, C1QA-C, C4STINGIFIH1, RIGIACP5ISG15USP18PSMB8, PSMB4, PSMA3, PSMB9, POMPPOLA1CECR1
Genes (7): ACP5, ADA2, ISG15, POLA1, STING1, TREX1, USP18
